Gene lists read by software from the paper's tables and supplementary files (Rummagene). Names were converted to human gene symbols, whatever the organism studied; row order is not kept.

Genes (5): CBR1 EFHB EPHA3 KIT KPNA6
Column: 41598_2017_Article_14768.nxml--Candidate_Genes
Caption: differentiation analysis, and identified a set of potential CNV genes under divergent selection (Table **2**)  Summary statistics of shared and group-specific CNVRs, including the position of CNVR, estimated V i value for each group and corresponding CNV genesCBR1EFHBEPHA3KITKPNA6

Genes (617): ABAT ABCA4 ABCC5 ABCG1 ACADL ACADSB ACSM1 ADAMTS19 ADAMTS2 ADARB2 ADGRA1 ADGRL2 ADGRL3 ADH1C AFAP1 AGMO AGPS AHCTF1 AHCYL2 AIDA ALDH1L1 ALDH4A1 ALKBH8 ALOX5AP ALPL AMN1 AMPH ANKS1B ANXA4 AOX1 AP4S1 APELA ARFIP1 ARHGAP15 ARHGEF10L ARHGEF12 ARID4A ARID4B ASAP1 ASCC3 ASIC2 ASPG ATAD2B ATF2 ATF7IP2 ATG13 ATG4C ATG4D ATG5 ATP13A2 ATP2C1 ATP5PD ATP8A2 ATXN10 ATXN7L1 AZI2 B2M BATF3 BBS9 BBX BCL2L1 BIRC6 BMAL2 BMP2K BOC BRD7 C1GALT1 C1QTNF9 C1RL C2CD2L CA10 CACNA1B CACNA1D CACNA2D1 CADPS CADPS2 CALN1 CAMK2D CAPN5 CASP4 CBR1 CBS CCAR1 CCDC47 CCDC85A CCDC91 CCSER1 CD1D CDADC1 CDC14B CDC42 CDC42SE2 CDH13 CDH18 CDH7 CDH8 CDKAL1 CEP43 CERS1 CERS3 CES5A CFAP161 CFAP97 CFH CHCHD6 CHD1 CHEK1 CHSY3 CLASP1 CLCN3 CLEC5A CLINT1 CLPB CNGA1 CNTN5 COA5 COG7 COL11A1 COL27A1 COL4A1 COLGALT1 COMMD10 COX7A2 CPQ CPSF3 CPT1A CREB1 CRELD2 CRIM1 CSE1L CSGALNACT1 CTBS CTDSPL2 CTNNA2 CTNNA3 CUL1 CYP4A11 DAB2IP DAPK1 DAXX DCK DCUN1D5 DDHD1 DDR2 DDX1 DDX10 DENND4A DGKB DIAPH3 DLG5 DNAJC15 DNM3 DOCK10 DPP10 DPP4 DPP6 DPPA3 DPYSL4 DRC11 DUSP2 DUSP23 DYNC1I2 DYSF ECSIT EDNRA EFHB EHMT1 EIF5 EIF5A2 ELAC2 ELAPOR2 EPHA3 EPHA7 EPHB1 EPHB3 EPM2A ERAP1 ERMARD ERO1B EXOC2 EXOC3L4 EXOC4 EXOC6B EXOG FAH FAM169A FAM174A FANCC FARS2 FAT3 FER FEZF1 FGF12 FGF2 FGFBP1 FGGY FHIT FLVCR2 FMOD FOXN1 FRMD4A FRMD5 FRYL FSHR FSTL5 GABRB1 GABRB2 GABRG1 GALNT13 GALNT9 GALNTL6 GBE1 GBP5 GCK GLRB GLS GNA14 GNAO1 GNAQ GNAS GOLIM4 GOLM2 GPATCH2L GPC5 GPC6 GPD1L GPM6A GPR158 GRB10 GRB14 GRIA2 GRIA4 GRIK2 GRIK4 GRM1 GRM7 GRPEL1 GSK3A GTPBP10 GUCY1A2 GYPA GYPB H2BC21 HAT1 HLTF HMCN1 HS3ST2 HS3ST5 HS6ST1 HS6ST3 HSD17B11 HSD17B7 IARS2 IER5L IL10RB INSIG1 IRAG1 ISG15 ISOC2 ISY1 ITFG1 ITGAL ITM2B KATNAL2 KBTBD2 KCNAB1 KCND2 KCNMA1 KCNQ1 KCTD21 KIF15 KIF17 KIF21A KIF5A KIFAP3 KIN KIRREL3 KIT KLHL1 KPNA6 LANCL2 LCORL LDLRAD3 LHFPL6 LHPP LMNA LRFN5 LRP4 LRP8 LRRC20 LRRC61 LRRCC1 LRRK1 LSAMP LTN1 LUZP2 LY6E LYRM1 MACROD2 MAGI3 MAML2 MAN1A2 MAN2A1 MANBA MAP2 MAP2K6 MAP3K5 MAP4K3 MBD5 MBNL1 MCU ME3 MED13L MED21 MED30 MEF2A MERTK MFN1 MGAT4A MICU1 MKLN1 MKS1 MMP16 MMRN1 MOB3B MPDZ MRAP2 MSANTD4 MSH2 MSH4 MSI2 MSRA MTA3 MTBP MTDH MTFR1 MTPN MTR MUCL1 MYBL2 MYCBP2 MYO9B NACC2 NAF1 NALF1 NDST4 NDUFA10 NEGR1 NKAIN2 NLGN1 NOP58 NOX4 NPEPPS NPHP1 NPY1R NR1D1 NR1I2 NR3C2 NRF1 NRG3 NRN1 NRP2 NRXN1 NRXN3 NSG1 NT5C3A NUB1 NUCLEOLIN NUDCD1 NUP210 NUP35 ODC1 OLA1 OLFM1 OLFM3 OPA1 OR12D2 OSBP2 OSBPL2 OSTN OTOL1 OTUB1 P3H2 PAFAH1B1 PAIP2B PAM PANX2 PARP8 PCDHA13 PCMT1 PCTP PDE5A PDZRN4 PEBP4 PEX1 PHACTR1 PHF20L1 PICK1 PIK3C2G PLCL2 PLXNA4 POC1B POLE4 POPDC3 POU6F2 PPA2 PPARA PPP1CB PPP1R12A PPP1R42 PPP3CA PPP3CC PPP4R3B PRAME PRDM1 PRIM2 PRKCA PRKDC PRKG1 PRKN PRMT3 PRXL2A PTAR1 PTBP2 PTPN13 PTPN9 PTPRC PTPRK PWWP2B QRFPR QRICH1 RAB6A RAC2 RALYL RAP1A RAP1GDS1 RAPGEF2 RARS1 RASA1 RASGEF1C RASSF4 RBFOX1 RBFOX2 RBFOX3 RBPMS RBX1 RCL1 RDX RELN RERG RET RFX4 RGS17 RHAG RIBC2 RNF175 ROPN1L RPRD2 RPS6KA2 SAMD4A SATB1 SCAMP1 SCD5 SCFD2 SCMH1 SDHAF3 SEC22A SEMA3A SEMA3D SEMA4D SERAC1 SERPINB10 SGCD SHISA9 SI SIDT1 SIK2 SIRPA SIRPB1 SLC1A5 SLC24A4 SLC25A38 SLC29A1 SLC2A13 SLC36A4 SLC3A1 SLC41A2 SLC4A7 SLC66A2 SLC71A2 SLC9A3 SLC9A9 SLCO3A1 SLF1 SLIT3 SMAD6 SMTN SNX14 SNX2 SNX29 SNX3 SORBS2 SORCS3 SOX5 SOX6 SPAG4 SPATA22 SPATS2 SPINK2 SPIRE2 SPOCK1 STAT3 STIL STMN2 STX19 STXBP4 STXBP5L SUCLG1 SUCLG2 SUFU SULT1C4 SUPT3H SVBP SYNM SYT1 SYT10 TAAR6 TAB2 TAF2 TAFA1 TAFA5 TANC2 TANK TARP TAS2R16 TBC1D12 TBC1D22A TBC1D5 TBCEL TECRL TEK TERB2 TEX14 TFAM THBS2 THOC7 THRAP3 TKT TLL1 TM2D3 TM4SF4 TM9SF3 TM9SF4 TMA16 TMC6 TMCC2 TMEM117 TMEM131L TMEM135 TMEM144 TMEM163 TMEM65 TMT1A TMX4 TNKS TOB1 TOPBP1 TPGS2 TPK1 TRAPPC9 TRPC6 TRRAP TSNARE1 TSPAN13 TUBB2B TUBGCP3 TXNL4A UBE2G1 UBE3C UBLCP1 UBR2 UBR5 UCHL3 UGT1A6 ULK1 UNC13C UNK URI1 USH2A USP33 USP45 UTP18 VAT1L VOPP1 VSTM2A VTA1 WDR11 WDR19 WDR43 WRN WTIP WWOX XRCC3 YIPF5 YTHDC2 ZBTB49 ZC2HC1A ZCCHC7 ZFYVE16 ZIM2 ZNF331 ZNF423 ZNF609 ZNF638 ZNF644 ZNF804B ZNF879
Column: 41598_2017_14768_MOESM2_ESM.xlsx-Table_S1-gene
Caption: Table S1-S3

Paper: PMC5662686
